Paper: PMC5224922
Source: Rummagene, which extracts columns of genes from supplementary tables. Genes are given as human symbols even where the study used another organism, and not in the table's order.

Column: elife-21470.nxml--Unnamed_0
Caption: matching EMC1, peptides corresponding to EMC2, EMC3, EMC4, EMC6, and EMC10 were also identified (**Table 1**)  Shot-gun mass spectrometry analyses of EMC subunits that bound to C18. 'Shot-gun' mass spectrometry analyses of the FLAG-precipitated material derived from either 3XFLAG-C18 expressing cells or the control parental cells not expressing 3XFLAG-C18 in Figure 1A. Only the amounts of unique peptides corresponding to the 10 EMC subunits, as well as C18, are shown.DOI: http://dx.doi.org/10.7554/eLife.21470.003C18EMC1EMC2EMC3EMC4EMC5EMC6EMC7EMC8EMC9EMC10
Genes (11): BBS9, EMC1, EMC10, EMC2, EMC3, EMC4, EMC6, EMC7, EMC8, EMC9, MMGT1
